Gene lists read by software from the paper's tables and supplementary files (Rummagene). Names were converted to human gene symbols, whatever the organism studied; row order is not kept.

Genes (13): RPS5, RPS24, RPS25, RPS13, RPS26, RPS18, RPS19, RPS23, RPS21, RPS20, RPS17, RPS15, RPS16
Column: SC-015-D4SC05471G-s001.pdf-2-S1

Paper: PMC11577268
